Paper: PMC11984954
Gene lists read by software from the paper's tables and supplementary files (Rummagene). Names were converted to human gene symbols, whatever the organism studied; row order is not kept.

Column: elife-103064-supp3.xlsx-Integrator_PP2A_expression-A_vs_D_INTS12_KO_vs_AAVS1_KO
Genes (16): INTS1, INTS10, INTS11, INTS12, INTS13, INTS14, INTS2, INTS3, INTS4, INTS5, INTS6, INTS7, INTS8, INTS9, PPP2CA, PPP2CB

Column: elife-103064-supp5.xlsx-Screen2_Positivesort-id
Genes (514): AARS2, AASS, ABCB7, ABCF2, ACAD8, ACADM, ACADS, ACADSB, ACADVL, ACP1, ACSF2, ACSF3, ACSL4, ACTA1, ACTA2, ACTB, ACTC1, ACTG1, ACTG2, ACTR2, ADAR, ADNP, AFG3L2, AGFG1, AHCTF1, AHCY, AHNAK, AIFM1, AK4, ALDH18A1, ALDH4A1, ALDH5A1, ALDH6A1, AP2M1, AP3D1, APRT, ARF4, ARGLU1, ARHGDIB, ARHGEF2, ARID1A, ARID2, ARPC1B, ATAD3A, ATAD3B, ATAD5, ATP5F1D, ATPAF1, AUH, AURKB, BANF1, BAZ1A, BAZ1B, BCL11B, BDH1, BRD1, BRD7, CAD, CAND1, CAPZB, CARHSP1, CARMIL2, CBX3, CCT2, CCT4, CCT8, CD2AP, CDC5L, CDK1, CDK6, CEBPZ, CENPF, CENPV, CHAMP1, CHD3, CHD4, CHERP, CHI3L2, CHTOP, CISD3, CLIC1, CLPX, CLTC, CMPK1, CNP, COASY, COQ8A, COQ8B, COQ9, CPT2, CSDE1, CTDSPL2, CTPS1, CWC22, CYFIP2, DARS1, DARS2, DBN1, DDX1, DDX10, DDX17, DDX18, DDX21, DDX23, DDX24, DDX27, DDX31, DDX39A, DDX3X, DDX3Y, DDX46, DDX5, DDX52, DDX56, DHTKD1, DHX15, DHX37, DHX9, DIAPH1, DIMT1, DIS3, DKC1, DLAT, DNMT1, DNTTIP2, DOCK2, DYNC1I2, EARS2, EBNA1BP2, EDC3, EEF1A1, EEF1A2, EEF1B2, EIF3F, EIF3I, EIF4A1, EIF4A3, EIF4G1, EIF4G2, EIF5B, EIF6, ELAVL1, EP300, ERAL1, ERCC6L, ESYT2, ETFB, EXOSC4, FAM133A, FAM133B, FARS2, FASN, FASTKD1, FASTKD2, FASTKD4, FBL, FBLL1, FDFT1, FDXR, FEN1, FLNA, FRG1, FTSJ3, FXR1, FYB1, GATAD2A, GATB, GCAT, GCDH, GFM1, GFPT1, GLS, GLYR1, GMPS, GPX1, GRPEL1, GSPT1, GSPT2, GSTM3, GSTP1, GTF3C1, GTF3C5, GTPBP4, HCFC1, HDAC1, HDHD5, HELLS, HIGD1A, HMGB1, HMGB2, HMGCS1, HMGN2, HMGN3, HNRNPA0, HNRNPA1, HNRNPA1L2, HNRNPC, HNRNPCL1, HNRNPF, HNRNPH1, HNRNPH3, HNRNPL, HNRNPM, HNRNPR, HNRNPU, HP1BP3, HSD17B10, HSD17B8, HSP90AB1, HSPA5, HSPA8, HSPA9, IDH2, IDH3A, IDH3G, IFI16, IGF2BP1, IKZF1, ILF2, ILF3, IMPDH2, INCENP, INTS1, INTS10, INTS11, INTS12, INTS13, INTS14, INTS2, INTS3, INTS4, INTS5, INTS6, INTS7, INTS8, INTS9, IVD, KARS1, KAT7, KDM1A, KHSRP, KIF22, KIF2C, KIFC1, KNL1, KPNB1, KYAT3, LAP3, LARS1, LARS2, LBR, LDHA, LIG3, LMNB1, LMNB2, LRPPRC, LRRC59, LUC7L3, MACROD1, MAP1A, MAP4, MAPK14, MAPRE1, MARS2, MAT2A, MATR3, MCM2, MCM3, MCM4, MCM5, MCM6, MCU, MECR, MED23, METTL17, MGA, MKI67, MLH1, MMAA, MMUT, MOCS1, MTERF4, MTHFD1, MTHFD1L, MTO1, MYBBP1A, MYH10, MYH9, MYL12A, NAT10, NCAPD3, NCKAP1L, NDUFA6, NDUFAF3, NDUFS1, NFKB1, NFKB2, NIFK, NIPSNAP2, NKRF, NNT, NOA1, NOB1, NOC2L, NOL10, NOL7, NOP2, NOP56, NOP58, NPM1, NSD2, NSUN2, NSUN4, NSUN5, NTPCR, NUCLEOLIN, NUMA1, NUP160, NUP205, NUP93, OXSR1, PABPC1, PAICS, PAK1IP1, PAK2, PARP1, PDE12, PDF, PDHA1, PDHB, PDK1, PDPR, PDS5A, PDS5B, PES1, PFKP, PFN1, PGD, PHB1, PHF2, PHF6, PHF8, PHGDH, PKM, POGZ, POLG, POLR1C, POLR2A, POLR2H, PPA1, PPM1G, PPP1CA, PPP2R1B, PRDX6, PRKDC, PRORP, PRPF19, PRPF6, PSMA7, PSMA8, PSMB6, PSMC1, PSMC2, PSMD14, PTBP1, PTCD1, PTGES2, PTGES3, PTPMT1, PTRH1, PYCR1, PYCR2, QRSL1, RAB14, RAB39A, RAB6A, RAB6B, RAB8A, RAI1, RALY, RANBP2, RARS1, RBBP4, RBBP6, RBM14, RBM15, RBM25, RBM28, RBM34, RBM4, RBM4B, RBMX2, RCC2, RELB, RFC2, RNASEH2A, RNH1, RNPS1, RPA1, RPN1, RPUSD3, RTCB, RTN4IP1, RUNX1, SARS2, SART3, SDHB, SEC61A1, SEPTIN9, SET, SF3B2, SF3B3, SIN3A, SLIRP, SMARCA5, SMARCC1, SMARCD2, SMARCD3, SMC1A, SMC2, SMCHD1, SND1, SNRPN, SNU13, SON, SPG7, SPR, SPRYD4, SPTAN1, SPTBN1, SQOR, SRA1, SRP72, SRRM1, SRRM2, SRSF1, SRSF10, SRSF2, SRSF3, SRSF6, SRSF7, SRSF8, STAU1, STIM1, STOML2, STT3B, SUCLG2, SUPT16H, SUPV3L1, SYNRG, TARDBP, TARS2, TBL3, THNSL1, THRAP3, TIMM50, TMA16, TMPO, TOMM40, TOP1, TOP1MT, TOP2A, TOP2B, TP53RK, TPI1, TRA2B, TRAP1, TRMT10C, TRMU, TRNT1, TSLIG3B, TST, TTF1, TTLL12, TUBA1C, TUBB4A, TUBB4B, TUBG2, TUFM, TWNK, UHRF1, UMPS, UPF1, USP36, USP7, UTP11, UTP14A, UTP15, UTP18, UTP3, VARS1, VARS2, VIM, VRK1, VWA8, WDR3, WDR36, WDR46, WDR74, WDR75, XAB2, XRCC5, YARS2, YWHAE, YWHAG, ZAP70, ZC3H11A, ZC3HAV1, ZNF148, ZNF22, ZNF281, ZNF292, ZNF326, ZNF512
